Paper: PMC8261504 (part 17 of 183)
Source: Rummagene, which extracts columns of genes from supplementary tables. Genes are given as human symbols even where the study used another organism, and not in the table's order.

Column: ADVS-8-2101458-s013.xlsx-S_Table_8_3_GSE21032-Unnamed_29
Caption: Supporting Table 8.3  Click here for additional data file
Genes (2354): AADAC, AASDH, ABCA2, ABCA3, ABCC1, ABCC3, ABCC6, ABCC9, ABCD4, ABCE1, ABCG2, ABHD11, ABHD5, ABHD8, ABI1, ABR, ACAA1, ACAA2, ACADS, ACADSB, ACAN, ACAP2, ACE, ACIN1, ACOT1, ACOT13, ACP5, ACSL3, ACSL6, ACSM2A, ACTA2, ACTB, ACTG2, ACTN2, ACVR1B, ACVR2B, ACYP1, ADAM12, ADAM17, ADAM8, ADAMTS1, ADAMTS10, ADAMTS3, ADCY7, ADCY9, ADCYAP1R1, ADD1, ADD2, ADD3, ADGRG1, ADGRL1, ADGRL2, ADH1A, ADH1B, ADIPOR2, ADISSP, ADM, ADORA2B, ADRA1D, ADRB2, ADRM1, ADSS2, AFF3, AFP, AGPAT5, AGPS, AGRN, AHCY, AHCYL1, AHCYL2, AHNAK, AIFM1, AIMP2, AIP, AK4, AKAP1, AKAP10, AKAP12, AKAP3, AKAP6, AKAP8L, AKR1C1, AKR1C3, AKR1D1, AKT1, AKT2, AKT3, ALCAM, ALDH1A1, ALDH1A3, ALDH2, ALDH3A2, ALDH3B1, ALDH3B2, ALDH7A1, ALDH9A1, ALDOA, ALDOB, ALG8, ALX1, AMY2A, ANAPC16, ANAPC7, ANGPT1, ANGPTL2, ANGPTL6, ANK3, ANKRD12, ANKRD39, ANKRD49, ANKRD7, ANLN, ANP32E, ANPEP, ANXA1, ANXA2, ANXA9, AP1G2, AP1M1, AP1S2, AP2A2, AP2S1, AP4S1, APC, APEH, API5, APOA4, APOC1, APOC4, APOM, APTX, AQP1, AQP3, AQP4, ARAP2, AREG, ARF3, ARFGEF2, ARG2, ARHGAP17, ARHGAP25, ARHGAP26, ARHGAP32, ARHGAP9, ARHGDIB, ARHGEF1, ARHGEF3, ARHGEF4, ARHGEF40, ARHGEF9, ARID4B, ARIH2, ARK2N, ARL1, ARL10, ARL6IP1, ARL6IP5, ARMCX4, ARNT2, ARPC1A, ARPC1B, ARPC4, ARPC5, ARRB1, ARSB, ARSD, ARSF, ART4, ASAH1, ASB11, ASCC3, ASCL1, ASF1B, ASL, ASMTL, ASNS, ASPM, ATAD2, ATF3, ATF4, ATF5, ATG9B, ATM, ATP10D, ATP12A, ATP13A2, ATP13A3, ATP1A1, ATP2A3, ATP2B1, ATP5F1C, ATP5F1E, ATP5PO, ATP6V0A1, ATP6V0A4, ATP6V0D1, ATP6V0E1, ATP6V1A, ATP6V1C1, ATP6V1D, ATXN10, ATXN3L, ATXN7, AVEN, AXIN2, B4GALT3, B4GALT4, BAAT, BACH1, BAD, BAG3, BARD1, BAX, BBS2, BCAM, BCAN, BCAR1, BCAS1, BCL11A, BCL2A1, BCL2L1, BCL2L11, BCL3, BCL6, BEND6, BEX1, BGN, BID, BIRC3, BIRC5, BLNK, BLOC1S6, BLVRB, BMP4, BMP6, BMP7, BMP8A, BNIP3, BNIPL, BPNT2, BRAF, BRCA2, BRI3, BRICD5, BSG, BTG1, BTK, BUB1, BZW1, C11orf24, C19orf81, C1QA, C1QL1, C1QTNF1, C1orf115, C1orf116, C1orf94, C2orf76, C3, C4BPA, C4orf46, C6orf132, C8A, C9, CA1, CA12, CA6, CA9, CABP1, CACNA2D3, CACNG8, CAD, CALHM2, CALM1, CALM2, CALR, CAMK2G, CAMK4, CAMSAP2, CAND1, CANT1, CANX, CAP1, CAPG, CAPNS1, CAPNS2, CARD11, CARS1, CASK, CASP1, CASP2, CASP3, CASP6, CASP7, CASP9, CAST, CBFA2T3, CBL, CBLL1, CBR1, CBS, CBY1, CCDC181, CCKBR, CCL1, CCL11, CCL2, CCL3, CCN1, CCN2, CCNB1, CCNB2, CCND1, CCND2, CCNE1, CCNE2, CCNG2, CCNH, CCNT2, CCNYL1, CCR5, CCT2, CD14, CD163, CD19, CD1D, CD22, CD248, CD27, CD28, CD36, CD37, CD3D, CD55, CD72, CD74, CD79A, CD79B, CD80, CD86, CDC16, CDC20, CDC23, CDC25A, CDC25B, CDC40, CDC42BPG, CDC6, CDCA3, CDCA7, CDCA8, CDH1, CDH11, CDH13, CDH2, CDH23, CDH3, CDH4, CDH6, CDK1, CDK11B, CDK5R1, CDK6, CDK7, CDK8, CDKN1A, CDKN1B, CDKN1C, CDS2, CEACAM1, CEACAM21, CEACAM6, CEBPD, CEBPG, CEBPZ, CELSR3, CENPN, CEP350, CEP68, CEP70, CEPT1, CERK, CES1, CES5A, CFL1, CFL2, CFLAR, CFTR, CGA, CH25H, CHADL, CHCHD1, CHD5, CHD7, CHD8, CHEK1, CHI3L1, CHIC2, CHPT1, CHRNA2, CHRNA4, CHRNB3, CHRND, CHST12, CHST3, CHST6, CISH, CITED1, CITED2, CKAP5, CKLF, CKMT2, CKS2, CLBA1, CLCA2, CLDN3, CLDN5, CLDN7, CLDN8, CLEC11A, CLEC14A, CLEC2B, CLIC3, CLIC4, CLIC6, CLPTM1L, CLTA, CLTB, CLTC, CLTCL1, CLU, CNIH3, CNIH4, CNOT8, CNTNAP1, COIL, COL14A1, COL15A1, COL16A1, COL1A1, COL1A2, COL2A1, COL4A4, COL5A1, COL8A1, COL9A1, COLEC11, COLGALT1, COMMD9, COPB1, COPS2, COQ9, COX4I1, COX6A2, COX6C, COX8A, CP, CPA3, CPD, CPEB3, CPM, CPNE3, CPNE6, CPSF2, CPSF3, CPSF4, CPSF7, CPT1A, CPZ, CREB1, CREB3L1, CREBBP, CREBRF, CREG1, CRIP1, CRIP2, CRK, CRMP1, CRP, CRYL1, CS, CSE1L, CSF1, CSF2RB, CSK, CSNK1D, CSNK2A1, CSRNP2, CSRP3, CST6, CST7, CSTF2, CTAG2, CTBP2, CTDSP2, CTH, CTNNA1, CTNNAL1, CTNNB1, CTPS1, CTSB, CTSC, CTSD, CTSE, CTSG, CTSH, CTSK, CTSL, CTSO, CTSS, CTSZ, CUL7, CUX1, CX3CL1, CXADR, CXCL1, CXCL11, CXCL12, CXCL14, CXCL2, CXCL8, CXCR1, CXCR4, CXCR6, CYB5R3, CYBB, CYLD, CYP17A1, CYP1A1, CYP1A2, CYP1B1, CYP24A1, CYP26C1, CYP2C18, CYP2F1, CYP3A5, CYP4A11, CYP4F12, CYP4F2, CYP4F3, CYRIB, CYTIP, DAAM1, DAB2, DACH1, DAG1, DAP, DAPK1, DCAF5, DCN, DCP1B, DCTN1, DCTN2, DCTN3, DDAH1, DDB2, DDC, DDIT3, DDR1, DDX19A, DDX42, DEFB114, DEFB123, DELE1, DENND1B, DENR, DEPP1, DERA, DESI1, DFFA, DGCR8, DGKK, DGUOK, DHFR, DHRS12, DIMT1, DIPK1A, DIS3, DIXDC1, DKC1, DKK1, DKK2, DLD, DLEC1, DLG4, DLGAP5, DLK1, DLX2, DMD, DMXL1, DNA2, DNAH3, DNAJB5, DNAJB9, DNAJC12, DNAJC7, DNALI1, DNM1, DNTT, DOK1, DONSON, DPM2, DSC2, DSE, DSP, DTL, DTX4, DUSP1, DUSP14, DUSP2, DUSP4, DUSP5, DUSP6, DYNC1I1, DYNC1I2, DYNLL2, DYRK1A, DZIP3, E2F1, E2F5, E2F7, EAF2, EDEM1, EDF1, EDN1, EDNRB, EED, EEF1A2, EEF2, EEIG1, EFNA2, EFNB2, EFTUD2, EGF, EGFL7, EGFR, EGR1, EGR2, EGR3, EGR4, EHD1, EHD4, EIF1AY, EIF2AK4, EIF2B1, EIF3K, EIF4B, EIF4E, EIF4EBP1, EIF4EBP2, EIF5, EIF5A, EIF6, ELANE, ELAPOR1, ELF5, ELK1, ELL2, ELMO1, ELMO3, ELOB, ELOVL1, EML2, EMP1, EMP3, ENAH, ENDOD1, ENDOU, ENG, ENKUR, ENO2, ENO3, ENOSF1, ENPP2, EOGT, EP300, EPC2, EPCIP, EPHB2, EPHB3, EPN1, EPPIN, EPPK1, EPX, ERAL1, ERBB4, ERCC1, ERCC6, ERCC6L, EREG, ERI1, ERO1A, ESF1, ESPL1, ESR1, ESRRA, ETF1, ETFDH, ETS1, ETS2, ETV3, ETV4, EWSR1, EXO1, EXOC2, EXOC4, EXOSC3, EXOSC5, EXOSC9, EXT1, EYA1, EYA3, EZH2, EZR, F11R, F2RL3, F8A1, FAAP100, FABP4, FABP5, FABP6, FAM162A, FAM169A, FAM171B, FAM3A, FAM8A1, FANCD2, FANCF, FANCM, FASTK, FAT1, FBL, FBLN2, FBN1, FBXL15, FBXL20, FBXO4, FCGR2A, FCN3, FCRLB, FDPS, FECH, FERMT2, FGF9, FGFR1, FGFR3, FGFR4, FGG, FGL1, FGR, FIGNL1, FILIP1L, FKBP6, FLI1, FLNB, FLT1, FN1, FOS, FOSL2, FOXC1, FOXC2, FOXD4, FOXM1, FOXO1, FOXP3, FPGT, FPR1, FRAT1, FRMPD2, FRS2, FRY, FRZB, FSCN1, FSTL3, FTH1, FUBP1, FURIN, FUT6, FXYD2, FYN, FZD2, G0S2, GABARAP, GABBR1, GABBR2, GABRG2, GABRR2, GAD1, GADD45A, GADD45B, GADD45G, GAL, GALC, GALNT18, GALNT6, GALNT7, GAMT, GAP43, GAPDH, GATA2, GATA5, GATC, GBP1, GBP2, GBP4, GCHFR, GCK, GCLM, GCNT1, GDF15, GDPD1, GDPD2, GDPD3, GEM, GFAP, GFOD2, GGCT, GGT1, GIPC1, GIPR, GIT2, GJA4, GJB1, GJB3, GJB7, GJC3, GJD4, GK, GLB1, GLDC, GLG1, GLIS3, GLO1, GLRX, GMFG, GNA13, GNA15, GNAI1, GNAI3, GNAS, GNAT2, GNAZ, GNB1, GNB2, GNB3, GNE, GNG11, GNG12, GNG13, GNG5, GNG7, GNG8, GNGT1, GNGT2, GNPNAT1, GNRH1, GOLIM4, GORASP2, GOT1, GOT2, GPA33, GPAM, GPATCH11, GPATCH2L, GPC1, GPC3, GPC4, GPI, GPN1, GPR17, GPR65, GPR68, GPRC5A, GPS1, GRB14, GRB2, GRB7, GRHL3, GRIA1, GRIN2A, GRINA, GRK2, GRK6, GRK7, GRN, GSAP, GSDMC, GSDME, GSK3A, GSK3B, GSTA1, GSTA4, GSTM2, GSTP1, GTF2A1, GTF2A2, GTF2E1, GTF2H2, GTF2H3, GTF3C4, GUCA1A, GUCD1, GUCY1A2, GULP1, GYPB, GYPE, GZMA, GZMB, GZMM, H1-1, H2AC17, H2AC6, H2AZ1, H2AZ2, H2BC11, H2BC12, H2BC5, H3-5, H4C8, HADH, HADHA, HAO1, HAS2, HAT1, HBA1, HBEGF, HBP1, HCAR1, HCFC1, HCK, HDAC1, HDAC2, HDAC7, HDGFL2, HDLBP, HEBP1, HECTD3, HERPUD1, HES1, HES6, HEY2, HGF, HIC1, HILPDA, HIPK1, HIVEP2, HIVEP3, HJURP, HK1, HLA-B, HLA-DMA, HLA-DMB, HLA-DOA, HLA-DPA1, HLA-DQA1, HLA-DRA, HLA-DRB3, HLA-F, HLCS, HMGA2, HMGB1, HMGB2, HMGCS1, HMGN2, HMHB1, HMMR, HMOX1, HMX2, HNF4A, HNRNPA1, HNRNPA2B1, HNRNPH1, HNRNPH2, HNRNPU, HOMER1, HOXA10, HOXB2, HOXB3, HOXC13, HP, HPGDS, HPRT1, HRAS, HRH2, HS6ST3, HSD11B1, HSD11B2, HSD17B10, HSD17B12, HSP90AA1, HSP90AB1, HSP90B1, HSPA12B, HSPA1A, HSPA1B, HSPA1L, HSPA2, HSPA4L, HSPA5, HSPA6, HSPB1, HTR3B, HTRA1, HYAL2, HYDIN, IARS1, ICAM1, ICOS, ID1, ID2, ID3, IDH1, IDO1, IER2, IER3, IFI30, IFI35, IFI6, IFITM2, IFITM3, IFNA1, IFNA10, IFNA14, IFNA16, IFNA17, IFNA21, IFNA4, IFNG, IFRD2, IFT20, IFT25, IFT74, IGF1, IGF1R, IGFBP1, IGL, IGSF10, IGSF6, IKBIP, IKBKB, IKBKG, IKZF1, IL11RA, IL12A, IL17F, IL18R1, IL1A, IL1B, IL1R1, IL1R2, IL1RAP, IL1RN, IL2, IL20, IL22RA1, IL23A, IL2RG, IL4R, IL5, IL6, IL7, IMPA2, IMPDH2, INCENP, ING1, INHBA, INS, INSIG1, IQGAP3, IRAK1, IRAK2, IRF1, IRF3, IRF7, IRGM, IRS1, ISCU, ISG15, ISG20, ISLR, ISLR2, ISOC1, ITCH, ITGA11, ITGA2, ITGA2B, ITGA3, ITGA4, ITGA5, ITGA9, ITGB1, ITGB3, ITGB6, ITGB8, ITIH3, ITIH4, ITM2A, ITPR2, ITPR3, ITSN2, IVD, IVNS1ABP, JAG1, JAG2, JAK1, JAK2, JAK3, JCAD, JTB, JUN, JUNB, JUND, JUP, KANK1, KARS1, KAT2B, KATNB1, KAZN, KCNC4, KCNJ10, KCNJ16, KCNJ5, KCNK13, KCNN2, KCNN4, KCTD12, KDELR2, KDM2A, KDM5B, KDM5C, KDR, KIAA0040, KIAA0930, KIF11, KIF14, KIF1B, KIF1C, KIF20A, KIF23, KIF2B, KIFAP3, KLF10, KLF5, KLF6, KLHL2, KLHL3, KLHL7, KLK5, KLK7, KNG1, KPNA2, KPNA3, KRAS, KRT16, KRT23, KRT34, KRT81, KTN1, KYNU, L1CAM, LAD1, LAMA4, LAMB3, LAMC1, LAMP1, LAMTOR1, LANCL1, LAPTM5, LAT2, LBR, LCK, LCMT1, LDHC, LDLR, LDLRAD4, LEF1, LEPROTL1, LGALS1, LGALS3BP, LGI2, LGR5, LHB, LHFPL2, LIF, LIG3, LILRB2, LILRB3, LIN52, LINS1, LIPA, LITAF, LIX1L, LMLN, LMO4, LMTK1, LOC102724197, LONP2, LOX, LPA, LPAR1, LPAR6, LPGAT1, LRMDA, LRP1, LRP2, LRP5, LRP8, LRR1, LRRC2, LRRC32, LRRC61, LRRN1, LSM11, LSS, LST1, LTB, LTBP1, LTF, LUM, LY6D, LY6E, LY96, LYN, LYPD3, MACC1, MACROH2A1, MAF, MAFF, MAGEA3, MAGEA4, MAGEF1, MAGI1, MAL2, MALT1, MAML3, MAN1C1, MAOB, MAP1LC3B, MAP2K1, MAP2K2, MAP2K3, MAP2K5, MAP3K1, MAP3K11, MAP3K14, MAP3K3, MAP3K5, MAP3K8, MAP4K3, MAP4K4, MAP7, MAPK1, MAPK10, MAPK11, MAPK12, MAPK13, MAPK14, MAPK3, MAPK7, MAPK8IP3, MAPK9, MAPKAPK2, MAPRE1, MARCKS, MARCKSL1, MARK2, MARS2, MASP1, MASP2, MBD3, MBNL1, MCAM, MCCC2, MCF2, MCM3, MCM4, MCM5, MCM6, MCRIP2, MCUB, MCUR1, MDFIC, MDH2, MDM2, ME1, MECOM, MED1, MED11, MED16, MED25, MEF2C, MEFV, MEGF9, MEMO1, MET, MFAP3L, MFNG, MGAT4A, MGLL, MGP, MIA2, MICA, MICAL1, MICAL2, MICB, MIDN, MIEN1, MISO1, MKI67, MKNK1, MLC1, MLEC, MLH1, MLLT3, MMD, MME, MMP13, MMP17, MMP9, MMRN2, MNAT1, MNT, MOAP1, MOB1B, MORC2, MORF4L2, MOS, MOXD1, MPP7, MPPED2, MPZL2, MRC1, MRE11, MROH2B, MRPS12, MRPS14, MS4A7, MSL1, MSX2, MT-ATP8, MT-CO1, MT-CYB, MT1F, MT2A, MTARC1, MTCH2, MTM1, MTMR14, MTMR2, MTUS1, MUC15, MUC5B, MX1, MXI1, MXRA8, MYBL2, MYC, MYCBP2, MYCN, MYF6, MYL12A, MYO18A, MZT2B, NAA10, NAALAD2, NAALADL1, NACC2, NAPEPLD, NASP, NAT10, NAV2, NCAM1, NCAN, NCAPG2, NCBP1, NCDN, NCK1, NCOA1, NCOA2, NCOA3, NCSTN, NDC80, NDE1, NDEL1, NDN, NDRG2, NDRG3, NDRG4, NDST2, NDUFA1, NDUFA3, NDUFA8, NDUFB7, NDUFS7, NECTIN2, NEDD4L, NEDD8, NEFM, NEK2, NELFA, NELFCD, NELL2, NEMP1, NET1, NETO1, NEU4, NFASC, NFAT5, NFATC2, NFE2, NFE2L2, NFIL3, NFKB1, NFKBIA, NGFR, NHERF1, NHLH1, NIBAN1, NID1, NIPA1, NIPAL1, NKG7, NKX3-1, NLRP8, NME1, NME4, NNAT, NNMT, NOB1, NOL7, NOLC1, NONO, NOP16, NOSTRIN, NOTCH4, NOTUM, NPL, NPPB, NPTXR, NQO1, NQO2, NR1D1, NR1D2, NR1H4, NR2F2, NR2F6, NR3C1, NR3C2, NR4A2, NR4A3, NRAS, NRCAM, NREP, NRG2, NRIP1, NSF, NSG1, NSG2, NSL1, NSMAF, NT5C2, NT5C3A, NT5DC2, NTF3, NTRK1, NTRK2, NUCB1, NUCLEOLIN, NUDT1, NUDT21, NUDT5, NUF2, NUMA1, NUP133, NUP160, NUP205, NUP62, NYX, OAS1, OAS3, OASL, ODC1, OGDH, OLFML3, OLR1, ONECUT3, OR10P1, OR1F1, OR2AK2, OR4D1, ORC2, ORC4, ORMDL2, OSTF1, OXCT1, P2RX1, P2RY1, P4HA2, PA2G4, PABPC1, PADI2, PAIP2, PAK1, PAK1IP1, PANK1, PAPOLA, PAPSS2, PARD6B, PARP1, PAX4, PAX8, PBK, PBLD, PBX1, PCCA, PCDH8, PCDHB15, PCDHB4, PCLAF, PCLO, PCMTD2, PCNA, PDCD1, PDCD10, PDCL, PDE10A, PDE6H, PDGFB, PDHB, PDIA3, PDK2, PDPK1, PDXDC1, PDYN, PEBP4, PECAM1, PEG3, PEPD, PEX11A, PFDN5, PFKP, PGAM1, PGD, PGK1, PGLS, PGR, PHACTR4, PHB2, PHC2, PHF21A, PHF3, PHLDA1, PHLDA3, PHYHIPL, PI3, PI4K2B, PIAS2, PIGB, PIK3C2G, PIK3CB, PIK3CD, PIK3CG, PIK3R1, PIK3R3, PIM3, PIN4, PINK1, PIP4K2C, PIP5K1B, PISD, PITPNM1, PKHD1L1, PKIA, PKM, PKP2, PLA2G10, PLA2G2E, PLA2G2F, PLA2G4A, PLA2G4B, PLA2G4C, PLA2G7, PLA2R1, PLAC8, PLAG1, PLAGL2, PLAU, PLAUR, PLBD1, PLCB1, PLCB2, PLCB3, PLCG1, PLCL1, PLD2, PLD3, PLD4, PLEC, PLEKHA4, PLEKHA5, PLEKHG4, PLIN2, PLIN4, PLK1, PLK2, PLK3, PLK4, PLOD1, PLP2, PLS1, PLSCR1, PLXDC1, PLXNB1, PMAIP1, PMEL, PML, PMS1, PNLIPRP1, PNMA8A, PNN, PNPO, POC1A, POLD1, POLD2, POLD4, POLE, POLE2, POLL, POLR2A, POLR2B, POLR2E, POLR2F, POLR2G, POLR2H, POLR2I, POLR2L, POLR3D, POM121, POP1, POPDC3, POR, POSTN, POTED, POU2AF1, POU6F1, PPA1, PPARG, PPAT, PPBP, PPFIBP1, PPIA, PPM1G, PPOX, PPP1R26, PPP1R3E, PPP2CA, PPP2CB, PPP2R1A, PPP2R3A, PPP2R5A, PPP3CB, PPP5C, PPT2, PPY, PRDM1, PRDX1, PRELID3B, PRICKLE3, PRIM1, PRIM2, PRKACA, PRKACB, PRKAG3, PRKAR1B, PRKAR2A, PRKAR2B, PRKCA, PRKCB, PRKCD, PRKCH, PRKCQ, PRKD2, PRKG1, PRMT1, PROC, PROP1, PROS1, PRPF19, PRPS1, PRR16, PRRX1, PRSS41, PRXL2A, PSD4, PSENEN, PSG1, PSMA1, PSMA2, PSMA3, PSMA5, PSMA6, PSMA7, PSMB1, PSMB10, PSMB2, PSMB3, PSMB4, PSMB5, PSMB6, PSMB7, PSMB8, PSMB9, PSMC1, PSMC3, PSMC4, PSMD12, PSMD4, PSMD6, PSMD8, PSPH, PTCH1, PTGDR, PTGDR2, PTGDS, PTGER2, PTGR1, PTGS2, PTH2R, PTHLH, PTK2, PTN, PTP4A1, PTPN13, PTPN18, PTPN22, PTPRC, PTPRF, PTPRR, PTTG1, PXN, PYCR1, QPRT, QRSL1, RAB15, RAB17, RAB20, RAB22A, RAB26, RAB27B, RAB31, RAB33A, RAB38, RAB4A, RAB5A, RABEPK, RABGEF1, RAC1, RACGAP1, RAD1, RAD17, RAD23A, RAD23B, RAD50, RAD51AP1, RAD51C, RAD52, RAET1E, RAF1, RAMP1, RAN, RANBP2, RANBP9, RAP2A, RAPGEF1, RARG, RASA1, RASA3, RASGRP2, RASIP1, RASSF1, RASSF8, RB1, RBBP4, RBBP8, RBBP9, RBL1, RBL2, RBM3, RBM39, RBM4, RBMS2, RBPMS, RCAN1, RCBTB1, RCL1, RDX, REC8, REEP5, RELA, RELB, RELN, REPIN1, RETN, REV3L, RFC1, RFC2, RFC3, RFC4, RFTN2, RFX7, RGCC, RGL1, RGPD4, RGS16, RGS20, RGSL1, RHBDD3, RHOA, RHOH, RICTOR, RING1, RIPK1, RIPK4, RIPOR3, RLN3, RMC1, RNASE2, RNASE3, RND3, RNF121, RNF126, RNF13, RNF138, RNF144A, RNF4, RNGTT, RO60, ROBO1, ROBO2, RORA, RPH3A, RPIA, RPL13A, RPL21, RPL23A, RPL24, RPL28, RPL3, RPL31, RPL34, RPL35A, RPL36A, RPL39L, RPN1, RPS10, RPS15A, RPS19, RPS20, RPS28, RPS3A, RPS6, RPS6KA2, RPS6KA3, RPS6KA5, RPS6KB1, RPS7, RPSA, RRAS, RRAS2, RTN2, RUFY3, RUNX1, RUSC1, RXRG, RYK, S100A1, S100A10, S100A11, S100A13, S100A5, S100A8, S100B, S100G, S100P, S100PBP, SAA1, SAA4, SAMD14, SAR1B, SASH3, SAT1, SBNO2, SBSPON, SCFD1, SCIN, SCML1, SCUBE3, SDC2, SDHAF1, SEC14L1, SEC24B, SEC24D, SEC61G, SEC62, SECISBP2L, SEH1L, SELENOP, SELENOS, SELL, SEMA3B, SERINC5, SERPINA1, SERPINA3, SERPINA5, SERPINB1, SERPINB2, SERPINE1, SERPINF2, SERTAD4, SESN1, SESN2, SESN3, SETD7, SFMBT2, SFRP2, SFXN1, SGCB, SGK1, SGMS2, SGO2, SGPP1, SGSM3, SH2B3, SH3RF1, SH3TC1, SHANK2, SHC1, SHC4, SHCBP1, SHFL, SHH, SHMT2, SHOC2, SIDT1, SIGLEC7, SIK1, SINHCAF, SIPA1L3, SKA1, SKA2, SKAP2, SKP2, SLA, SLAMF1, SLC12A1, SLC12A3, SLC14A1, SLC16A14, SLC17A9, SLC18A2, SLC1A2, SLC1A5, SLC20A1, SLC22A12, SLC22A6, SLC25A10, SLC25A15, SLC25A40, SLC25A46, SLC29A3, SLC2A3, SLC35B1, SLC36A1, SLC38A2, SLC38A4, SLC39A13, SLC39A5, SLC39A8, SLC41A2, SLC44A5, SLC45A4, SLC4A1, SLC4A7, SLC4A8, SLC6A12, SLC6A6, SLC75A1, SLC7A2, SLF2, SLFN11, SLFN12L, SLFN13, SLIT2, SLITRK3, SLPI, SMAD6, SMAD7, SMARCA1, SMARCA2, SMC1A, SMC1B, SMO, SMPD1, SMPD2, SMPDL3B, SNAP23, SNAPC3, SNCAIP, SNCG, SNRPN, SNX5, SOBP, SOCS1, SOCS2, SOCS3, SOCS4, SOD1, SORBS2, SORL1, SOS1, SOX4, SP3, SPAG1, SPARC, SPC25, SPCS3, SPECC1, SPEN, SPG7, SPHK1, SPIDR, SPINK5, SPINT2, SPIRE1, SPN, SPOCK1, SPON2, SPOUT1, SPP1, SPRED1, SPTBN1, SQSTM1, SRC, SRCAP, SRD5A1, SREBF2, SREK1, SRF, SRI, SRL, SRP54, SRRM1, SRSF1, SRSF11, SRSF2, SRSF4, SRXN1, SSBP1, SSBP2, SSR1, SSR4, SSTR2, ST14, ST3GAL3, ST3GAL4, ST3GAL6, ST6GALNAC4, ST8SIA2, STARD10, STAT1, STAT2, STAT3, STAT4, STAT5A, STAT5B, STAT6, STAU2, STC1, STC2, STEAP1, STMN1, STMN2, STOM, STOML1, STRN4, STX4, SUCLG2, SULT1A1, SUMO1, SUN2, SUOX, SUPT16H, SUPT3H, SUPT4H1, SUPT6H, SUPT7L, SUV39H1, SUV39H2, SYCP2, SYK, SYNE3, SYNJ2, SYNM, SYNPO, SYT1, TAAR2, TAB3, TACC1, TACC3, TADA1, TAF1C, TAF9B, TAL2, TALDO1, TANK, TAOK3, TAP1, TAS1R3, TAT, TBC1D16, TBC1D4, TBC1D8, TBCD, TBL1X, TBL1XR1, TBPL1, TBX21, TBXA2R, TBXAS1, TCF19, TCF3, TCF7L1, TCIM, TCN1, TCP1, TEK, TENT5C, TERT, TES, TESC, TESPA1, TEX10, TFAP2C, TFB1M, TFDP1, TFEC, TFF3, TG, TGFB1, TGFB2, TGFB3, TGFBR2, TGIF1, TGIF2, TGM5, THAP8, THBD, THBS1, THOC5, THY1, THYN1, TIMCC, TIMELESS, TIMM13, TIMP3, TKT, TLE5, TLR4, TMC5, TMED2, TMEM100, TMEM131L, TMEM140, TMEM150C, TMEM185B, TMEM248, TMEM45A, TMEM64, TMEM8B, TMEM97, TMPRSS3, TMSB15A, TMSB4X, TMTC4, TNC, TNFAIP3, TNFRSF17, TNFRSF9, TNNI1, TNNT1, TNS1, TOB1, TOLLIP, TOM1L1, TOP2A, TOX, TP53, TP53AIP1, TP53BP1, TP63, TPI1, TPM4, TPR, TRAF3, TRAF5, TRAF6, TRAK1, TRAP1, TRAPPC2, TRAPPC6A, TRAPPC6B, TRIB3, TRIM22, TRIM59, TRIO, TRIOBP, TRIP12, TRIP13, TRIT1, TSC22D1, TSC22D2, TSC22D3, TSKU, TSLP, TSN, TSPAN12, TSPAN6, TST, TTC13, TTC23, TTC9B, TUBA1C, TUBA3C, TUBA8, TUBB, TUBB4B, TUBB6, TUBE1, TUBGCP3, TUBGCP4, TULP3, TUSC2, TWIST1, TXNL4A, TXNRD1, TYK2, U2AF2, UBA2, UBA52, UBAP2L, UBB, UBD, UBE2A, UBE2C, UBE2D3, UBE2G1, UBE2K, UBE2N, UBE2R2, UBE2S, UBE3D, UBL3, UBTF, UCHL5, UGCG, UGP2, UGT1A4, UGT2B15, UGT2B7, UHRF1, ULK1, ULK2, UNC93B1, UPP1, UQCRFS1, UROC1, USE1, USP18, USP36, USP42, UST, UVRAG, VAMP2, VAMP8, VARS1, VAT1, VAT1L, VAV2, VCAM1, VCAN, VCL, VDAC1, VDAC3, VDR, VEGFA, VEGFB, VIPR2, VNN2, VPS37B, VSNL1, VSTM2L, WASHC4, WDHD1, WDR70, WDR77, WHR1, WIPF1, WNT10B, WNT2, WT1, WWC3, XBP1, XDH, XKRX, XPA, XPO1, XRCC4, YWHAE, YWHAH, YWHAQ, ZAP70, ZBED2, ZBP1, ZBTB35, ZBTB48, ZC4H2, ZDHHC14, ZDHHC7, ZFP42, ZFPM2, ZFYVE16, ZIC1, ZIC2, ZKSCAN4, ZMAT3, ZMYND11, ZNF12, ZNF205, ZNF217, ZNF266, ZNF273, ZNF274, ZNF280D, ZNF532, ZNF552, ZNF568, ZNF619, ZNF703, ZNF84, ZNHIT1, ZNRF4, ZPR1, ZSCAN32, ZWILCH
